Paper: PMC12124854
Source: Rummagene, which extracts columns of genes from supplementary tables. Genes are given as human symbols even where the study used another organism, and not in the table's order.

Column: pone.0323534.s007.xlsx-LAA_Functional_TF-source
Genes (752): CAMTA1, ZNF300, NKX2-2, CEBPA, HSF1, E2F7, CTBP1, HOXA2, NR3C2, KLF8, AIP, STAT5B, TET1, USF2, AEBP1, CTCF, TAL1, TBX18, MEIS1, ZNF202, HNF1B, SF1, NSD2, IKZF1, NPAS2, EMX2, PROP1, ZBED1, ZMYND8, TSHZ3, PGR, HIVEP3, EOMES, USF1, NR2E1, SP7, HOXA1, SMARCA1, HIVEP2, PATZ1, NEUROD2, CREM, KDM5C, ETV1, BHLHA15, MAZ, NFKB2, EGR1, IRX1, TFCP2, CDX2, PROX1, GLI3, BACH2, IRF5, NRL, HLX, STAT5A, NFE2, SIX1, OTX2, KLF3, PURA, TBXT, SMARCA5, NFE2L1, DACH1, NFKB1, ZNF331, YBX3, DAXX, POU4F1, SMARCB1, ZNF160, NCOR1, NFIC, MYC, VDR, INSM1, NR0B1, FOSL1, SOX10, NR0B2, BTG2, IRX4, PPARGC1A, EP300, NFATC1, CIITA, GATA3, ZNF335, ZNF410, GATA1, HIF1A, SP1, HDAC4, EGR2, TBPL2, BMAL2, MYOCD, GABPA, TLX1, ZNF217, LHX4, ZNF91, RREB1, TLX3, HOXB1, MEF2A, BHLHE41, NFATC2, RELB, ETS1, PPARGC1B, KLF6, TOX3, OLIG1, CREBZF, TBPL1, MYT1, IRF3, FOXC1, SP4, MSC, PKNOX1, HOXC6, HCFC1, NR1H4, NEUROG2, BATF, E2F2, THAP11, EZH2, ATF1, SFPQ, NFYB, RORA, PAX5, NEUROD1, KLF2, ZIC1, LMO2, NKX2-1, EBF3, BCLAF1, MSX1, EWSR1, SMAD1, ETV2, HNF4G, MECP2, SNAI1, TWIST2, JUNB, NOTO, SMAD2, HOXA5, XBP1, KAT7, PPARD, MED1, FHL2, TEAD1, DMTF1, ZBTB16, GRHL3, FOXP2, LHX2, MEOX2, HOXA11, HNF4A, SRY, CREB3L1, ASCL2, FOXE1, ZNF699, MIXL1, TBX21, SOX4, VSX2, KLF1, ZGLP1, MEF2B, PAX4, ELK3, ZBTB7A, RCOR2, HOXD1, SOX3, PAWR, TFAP4, RFX3, TFAM, NFE2L2, SMAD9, PAX3, SMAD6, NFAT5, NFATC4, GATA6, BCL3, SIM2, ING4, ZNF382, PBRM1, TADA2A, ABL1, TGFB1I1, POU1F1, REST, TFAP2A, ESR1, ZBTB18, NR1I3, LHX8, HEY1, NFIA, DLX5, SETBP1, TBX1, ZBTB4, YY1, ID2, NR1I2, CTNNB1, FOXO6, EN1, YAP1, EBF1, SMAD3, SMARCA4, JDP2, MKX, ZFHX3, ATF4, SRF, TBX20, TCF15, HLF, PRDM16, E2F3, GLIS3, KLF17, DLX2, NFATC3, ATF3, DMAP1, NFKBIZ, KLF15, TBX5, UBTF, HES6, MAML1, ARID5B, ELF5, TGIF1, PITX1, SIRT1, RFX5, GTF2IRD1, GATA5, VHL, HR, ELF4, ZBTB33, KLF9, GCM1, SCX, HOXD8, CEBPB, ZNF24, SRSF2, ERG, ELK1, PHF5A, CREB5, IRF2, HOXB5, NCOA2, SPIC, LEF1, NEUROG1, MAX, GTF3A, E2F6, ID1, POU2F1, PAX1, NKX3-1, TRERF1, SPI1, LMX1B, NONO, ATOH7, NKX6-3, MBD2, HDAC9, NUPR1, FOSL2, ZNF148, NR2F6, ZGPAT, MTA3, TBX6, RXRG, SMARCC1, KLF5, FOXC2, NFYA, SOX7, ZKSCAN7, NHLH2, CEBPD, DLX3, CEBPE, BCL11B, FEZF2, SOX6, FEV, PITX2, ATF7, GLI1, HES5, GLI2, ZBTB7B, MTF2, ZNF236, TCF3, ARID3B, SOX18, E2F4, TFDP1, FOXO1, ESR2, GFI1B, HIC1, TRPS1, ENO1, RARG, IRF9, TCF7, ATOH1, FOXQ1, ASCL1, MESP2, HOXA9, PAX8, FEZF1, FOXI1, BARX2, NR4A2, SPIB, PLAG1, ZNF354C, NKX3-2, HDGF, PRDM2, IKZF3, SATB2, IKZF4, HMGB2, KDM5D, FOXA1, ZNF362, ETV5, RB1, PIN1, SHOX2, PRDM1, RBPJ, KLF7, CREB1, FOXJ1, ZNF423, ZEB1, STAT1, PAX2, ID4, STAT4, MYBL1, MEF2C, STAT3, SMAD5, SIN3A, NRF1, EGR3, HOXD3, SOX9, PRRX1, DBP, RFXAP, HOXD13, HOXB7, RELA, HOXB2, FOXM1, GATA4, VENTX, POU4F2, ZNF384, PBX2, HOXD4, PAX9, BARX1, ETV4, NCOA1, ZNF76, TFE3, NHLH1, MSX2, OLIG2, MAFG, AHR, SALL2, SP2, THRA, NFKBIB, ATF2, PRDM4, IRF6, FOSB, SKIL, NEUROG3, ONECUT1, BRCA1, E4F1, SOX2, NOTCH1, ELF1, HDAC3, HIPK2, TCF12, CLOCK, MBD1, GFI1, PDX1, PAX7, SP3, MYCN, HMGA2, MLXIPL, FOXF1, KAT5, HOXC8, HEY2, LMO4, SSRP1, PBX1, SOX17, FOXL2, SALL3, ZNF395, KDM2A, ZNF219, KDM5B, RUNX2, SIX4, JUND, IKZF2, SOX5, OVOL1, VEZF1, FOXD1, TFAP2B, PLAGL1, KLF12, DOT1L, MECOM, DMRT1, ELK4, MNT, PITX3, ZHX2, CTCFL, ESRRG, MLXIP, FOXP1, ZNF263, NCOA6, NPM1, MEF2D, PPARA, KDM5A, ARID4A, TFEB, NKX2-5, ZNF804A, HTATIP2, HHEX, NR6A1, DLX4, PAX6, FOXA3, ARID1A, FOXH1, TTF1, POU5F1, FLI1, STOX1, SOX11, TCF21, MXI1, NR5A2, TEAD4, ZNF143, MEOX1, ZBTB17, LHX1, HSF4, SREBF1, TSC22D1, FOXO3, E2F5, FOXN4, ZNF350, YBX1, MYB, NR2F1, HOXB3, PML, DEAF1, NR4A3, ELF3, HOXB9, CUX1, GTF2I, NFX1, NFIL3, HIVEP1, GRHL2, FOXP3, HMGA1, BRD4, ZBTB14, POU2F3, FOXN1, IRF1, MNX1, POU2AF1, RORC, HESX1, HBP1, FOS, MTF1, MLX, HSF2, RARA, SREBF2, MZF1, RFXANK, ATF6, TP73, EGR4, RORB, ERF, PPARG, HDAC5, MYRF, MYF6, NR2F2, PREB, NFYC, NR1H2, NCOR2, HOPX, ARID3A, FOXO4, LMX1A, KLF11, SPDEF, ATF5, SMAD4, HINFP, BCL6, TCF7L2, STAT6, ZNF436, MTA1, WT1, TBX15, HOXA10, FOXF2, ETV7, NFIX, NANOG, SON, SNAI2, TBP, LRRFIP1, BHLHE40, NKRF, NR1H3, CREB3, EPAS1, NAB2, PHF20, DLX1, ZIC2, THRB, KMT2B, POU3F2, SIX3, NR3C1, DNMT3A, NR2C2, CHD4, JARID2, PIAS1, CDX1, POU2F2, RXRA, SALL4, CEBPG, SUPT20H, HAND1, POU3F1, ID3, NR1D1, MYBL2, ZFX, TFAP2D, RARB, STAT2, HES1, MAFK, ARNT, PARK7, GSC, HNF1A, TFDP3, ZEB2, PTF1A, KLF10, TBX3, IRF4, ETS2, NR2C1, NEUROD6, RFX4, MAFB, KAT6A, MXD1, LHX3, MITF, LYL1, KMT2A, HOXB13, TFDP2, TLX2, AIRE, APEX1, SATB1, BCL11A, RFX2, RUNX3, TP53, TRIM28, RFX1, ZFPM1, KLF13, SMAD7, PHOX2A, BMAL1, HOXC13, JUN, ISL1, HOXB4, PA2G4, MYOD1, ESRRA, TCF4, DDIT3, MTA2, CEBPZ, DNMT1, TBR1, HIF3A, AHRR, ZXDC, ZFP42, HOXD10, TFAP2C, CREBBP, ETV6, KAT2B, HOXA7, NCOA3, ARID1B, TCF7L1, PHOX2B, ZFPM2, ARX, GATA2, NR2E3, FOXA2, MYOG, HOXA13, MEIS2, ARID4B, SALL1, LITAF, NFIB, PLAGL2, TAF1, MAF, FOXG1, BACH1, HDAC1, RUNX1, CREB3L3, NFE2L3, TWIST1, RXRB, ZBTB38, TEF, NRG1, KCNIP3, GBX2, TBX2, REL, WWTR1, BCOR, EHF, CRX, NR4A1, CTBP2, IRF7, KAT6B, IRF8, CXXC1, NR1D2, ELF2, HEYL, DNMT3B, AR, HDAC7, ESRRB, POU4F3, FGF2, TEAD2, ETV3, TP63, MAFA, ZFP64, HAND2, E2F1, KLF4, NR5A1, MYF5, NKX6-1, FOXD3, PEG3

Column: pone.0323534.s007.xlsx-RAA_Functional_TF-source
Genes (656): TFAP2A, LMO4, FHL2, PHOX2A, KDM2A, CREBZF, JUNB, SP2, MYRF, SALL3, SP7, HAND2, STOX1, HOXC8, PPARG, NR3C2, FOXC1, ZEB2, ZNF202, KAT5, FOXJ1, DOT1L, MAF, IRF6, ONECUT1, HDAC4, ELF2, ARID4B, ZBTB4, ID2, HDGF, SRSF2, HIF3A, VSX2, TRERF1, BCL6, ZNF384, MAFA, ENO1, ZNF354C, EP300, REL, MYB, KDM5B, KAT6A, USF1, TCF21, APEX1, AIP, DLX5, ZBTB7A, SOX17, FOXH1, EHF, DDIT3, SNAI2, MSX2, NR2C1, IRF1, NRL, EGR1, ZNF148, SOX2, TCF7, HEY2, SRF, PRDM1, NR2E1, IRF9, TGIF1, ZBED1, MZF1, ATOH1, CEBPZ, MAZ, NOTO, TCF12, NFKB2, GLI1, NPM1, PAWR, ESR2, RFX3, MEF2D, POU3F1, NEUROG3, ZNF395, SREBF2, BTG2, ERG, IRF8, SOX5, CEBPG, POU2F1, ESRRB, HSF1, HNF1B, BRCA1, CTBP2, CTBP1, TEF, NEUROD1, IKZF1, TFEB, HESX1, YBX1, MEIS1, MYOG, ARX, HOXB9, SIN3A, CUX1, FOXA3, ZNF263, KDM5D, NCOA2, HHEX, ETV4, SP1, PEG3, ZFHX3, FGF2, NUPR1, PLAGL1, ZNF382, ATF2, TTF1, ZNF335, FOXD1, XBP1, EOMES, NKX2-1, FOXF1, WWTR1, NR0B1, PBRM1, NFIA, LEF1, CLOCK, ID4, FOXE1, ID3, YY1, HTATIP2, DNMT1, EGR2, DEAF1, SNAI1, SPIC, BACH2, PPARD, ETV5, ELK4, HR, NR1I2, CREBBP, HOXB13, IKZF4, SCX, RELA, TWIST2, NFYB, PAX6, PAX5, ZBTB18, ZFPM2, BCL11A, NFE2L2, GATA3, YAP1, BMAL2, GLI3, HOXA13, WT1, ESRRG, GCM1, BHLHE40, RBPJ, ATF4, RFXANK, OLIG2, ETV3, NKX6-1, LITAF, RFXAP, TBXT, ARID3A, KLF8, TLX3, IRF7, NONO, ELF5, CREB5, ID1, OTX2, PHF20, GTF2IRD1, AR, DLX2, MEOX1, PAX9, AHR, GTF2I, TBX3, NFATC4, MYBL2, HIVEP2, KLF4, SP3, POU5F1, KLF12, YBX3, HOXA9, HIC1, HSF2, RUNX1, FOXA2, NFIC, MYOD1, CREM, NKX3-1, FOSL2, DNMT3B, CREB3L1, LRRFIP1, CDX2, NR4A1, PDX1, KDM5C, MLXIP, HOXD13, FLI1, ATF3, PPARA, STAT3, ZNF699, SF1, POU2F2, GATA2, FOXG1, KLF13, PBX2, HDAC3, POU3F2, CREB1, KLF2, HINFP, NSD2, RORA, SFPQ, MAML1, NR2F2, NKRF, TFAP2B, NCOR2, TBPL1, NFAT5, NFYA, HEYL, GBX2, TFAP4, ZMYND8, HDAC1, HBP1, GATA1, NFE2, SATB2, RUNX3, ERF, PREB, E2F5, GATA4, PITX2, NFATC2, SIRT1, ZNF350, ETV6, TET1, IRF2, NR2C2, ELF4, NRG1, E2F2, CREB3, ETV7, E2F3, NR5A2, PRRX1, SMAD5, FEZF2, TBX20, TFE3, MYBL1, NFKBIB, TFDP1, FOXO1, HOXA10, MED1, POU4F1, RARA, HMGB2, SOX11, MSX1, RFX1, NR2F1, RCOR2, THRA, DNMT3A, E2F7, TBP, HOXA1, MEF2C, FOXM1, MBD1, SRY, IRX1, DLX4, KLF1, SATB1, VHL, ZFP42, HCFC1, TFDP3, MTA3, STAT1, KCNIP3, ZBTB14, TGFB1I1, E2F1, NCOR1, HMGA1, FOXP3, HOXA11, MNT, NFE2L1, HOXB2, SOX9, TP63, NFKB1, HIPK2, HSF4, MLXIPL, ETV1, GRHL3, ETS2, HES1, TAL1, PKNOX1, MYOCD, KLF5, SALL2, ABL1, PHOX2B, EWSR1, RREB1, GSC, CXXC1, BARX2, CIITA, TCF7L2, SALL4, ZBTB33, HOXB3, TCF3, NR1H2, GFI1, RXRA, NR5A1, JUN, DMTF1, TEAD4, BRD4, THAP11, AIRE, CEBPD, HOXD1, HIVEP1, KLF10, TBX21, ZHX2, BATF, HOXB5, NCOA3, ASCL1, SIM2, PAX3, PPARGC1A, TBX2, HDAC7, CEBPE, JDP2, ZEB1, EGR4, VDR, GFI1B, NOTCH1, FOXO4, BARX1, RFX5, ATF7, ETV2, SKIL, NFIL3, STAT5A, TBX18, NFE2L3, SMARCA5, FOXP2, PARK7, HOXA5, E2F4, RELB, PML, JUND, ESRRA, KMT2B, GTF3A, RUNX2, RARB, ZNF143, HDAC9, SP4, CTNNB1, NR0B2, ZNF236, TFAP2C, ATF6, BHLHA15, FOS, FOXQ1, PROX1, ZFX, NR1D1, ZNF91, PBX1, NR1H3, LYL1, IRF4, STAT6, FOXF2, TCF4, NR4A2, KLF7, KLF17, ATF5, TWIST1, ZGLP1, RARG, FOSB, PHF5A, MYC, TBX1, PGR, SPI1, ARID1A, FOXI1, NKX2-5, NFIB, NAB2, SREBF1, ZNF24, LHX8, SMAD4, NR6A1, TP73, ZBTB17, NR1H4, E4F1, MECP2, ELF1, NR3C1, PURA, KLF3, SPDEF, ZNF76, FOXN1, MBD2, MTF1, ARID3B, ISL1, MYT1, HOXC6, POU4F2, MEF2B, HAND1, HLF, BCL11B, FOXO3, KLF11, ELF3, ZNF300, OVOL1, CDX1, ELK1, RORC, MYF5, BCL3, TFAM, PITX1, TLX1, STAT2, ZIC1, MYF6, TOX3, IRF5, TBPL2, HLX, PAX2, KAT6B, MEF2A, HOXD3, PRDM4, NR2E3, HOXA7, REST, CREB3L3, GATA5, TRPS1, BACH1, FOXP1, RXRB, HOPX, MSC, SMARCA1, EZH2, SOX10, SMAD3, USF2, ZNF331, TEAD1, ZBTB7B, HOXB4, NANOG, CTCF, STAT4, POU1F1, TFCP2, CTCFL, UBTF, EBF3, LMX1B, BCLAF1, EN1, FOXA1, SOX4, SIX1, PTF1A, SSRP1, PIN1, MAFK, THRB, SPIB, NFYC, MECOM, HIF1A, PROP1, KMT2A, ING4, HMGA2, NFATC1, MITF, NKX3-2, CEBPA, SMARCC1, BHLHE41, MAX, ETS1, LHX2, TRIM28, PAX8, FOXC2, TAF1, ASCL2, MAFB, NR2F6, HDAC5, PATZ1, ZGPAT, HNF1A, SOX6, ARID5B, NCOA1, HNF4A, KLF15, SMAD7, NPAS2, TADA2A, HOXB1, MTA1, NRF1, JARID2, DLX3, STAT5B, ELK3, GABPA, E2F6, TBX5, HEY1, ZNF436, IRF3, ZFPM1, SMARCA4, FOSL1, EBF1, KLF9, MXD1, PAX7, POU2F3, KLF6, FOXD3, OLIG1, EPAS1, SMAD6, HOXB7, GATA6, NEUROD2, ZNF804A, TBX15, KAT7, ATF1, ZNF362, SMAD1, ESR1, ZKSCAN7, NFATC3, CRX, ARNT, DBP, MKX, NEUROD6, LMO2, GLI2, EGR3, ZBTB16, MXI1, FOXL2, TP53, NR1I3, PITX3, PRDM2, PLAG1, BMAL1, FEV, CEBPB, NFIX, KAT2B, ZNF160, NR4A3, RB1, KDM5A, MAFG, NKX2-2, TSC22D1, NEUROG2, SMAD2, MYCN
